Source: Rummagene, which extracts columns of genes from supplementary tables. Genes are given as human symbols even where the study used another organism, and not in the table's order.

Genes (7): CRH, CRHBP, CRHR1, CRHR2, FKBP5, NR3C1, POMC
Column: v319.xml-Table_2-Gene

Paper: PMC10330094
